Gene lists read by software from the paper's tables and supplementary files (Rummagene). Names were converted to human gene symbols, whatever the organism studied; row order is not kept.

Genes (7): ARID1A, BAP1, BRCA2, KRAS, NRAS, PIK3CA, TP53
Column: v1.xml-Table_2-Mutation

Paper: PMC13078716
